Paper: PMC5713699
Source: Rummagene, which extracts columns of genes from supplementary tables. Genes are given as human symbols even where the study used another organism, and not in the table's order.

Column: prbm-10-339.nxml--Item
Caption: **Table 5**  IRT parameter estimates of subset 3C1C2C5C6C7C9C13C15C23C26C28C29C32C33C34C37Average
Genes (12): POLR3F, C9, C5, POLR3E, C6, SUPT20H, CD82, CKLF, C2, NUCLEOLIN, C7, PLAC8
